Source: Rummagene, which extracts columns of genes from supplementary tables. Genes are given as human symbols even where the study used another organism, and not in the table's order.

Genes (13): E2F7, ZEB1, E2F5, VASP, FOXC1, CDYL, MAPK6, RSF1, ULK1, ETS1, MYC, SERPINH1, EZH2
Column: 12935_2020_Article_1303.nxml--Target_protein
Caption: details about SNHG6, its sponging miRNAs, and target genes, which is summarized in Table **2**  Details about SNHG6 functioning as ceRNA in tumorigenesis and tumor progressionZEB1MAPK6FOXC1TAK1E2F7Snail1/2 and NUAK1MAT2A and FUSEZH2E2F5ULK1β-cateninSERPINH1c-MycHIF1αVASPETS1RSF1CDYL

Paper: PMC7275348
